Paper: PMC10658082
Gene lists read by software from the paper's tables and supplementary files (Rummagene). Names were converted to human gene symbols, whatever the organism studied; row order is not kept.

Column: 41598_2023_47539_MOESM2_ESM.xlsx-1_Healthy_vs_PACS-POTS-Cytokine; 41598_2023_47539_MOESM2_ESM.xlsx-2_Healthy_vs_PACS_POTS-Cytokine; 41598_2023_47539_MOESM2_ESM.xlsx-3_PACS-POTS_vs_PACS_POTS-Cytokine; 41598_2023_47539_MOESM5_ESM.xlsx-3_Rawdata_cytokines-Cytokine_pg_mL
Caption: overlap is then a PCR-target that can be quantified using real-time PCR. In total, 7**2**  Supplementary Information 2
Genes (36): HGF, CCL4, LTA, CXCL10, IL6, TNFSF12, CCL19, CSF3, CXCL9, OLR1, TNF, IL10, IL18, CCL11, IL17C, CXCL11, TGFA, IFNG, VEGFA, CCL2, TNFSF10, CCL8, OSM, CCL3, CXCL8, CCL13, MMP12, CXCL12, CSF1, IL15, IL7, FLT3LG, EGF, CCL7, MMP1, IL27

Column: 41598_2023_47539_MOESM2_ESM.xlsx-5_Cytokines_below_LOD-Cytokines_chemokines_below_limit_of_detection
Caption: overlap is then a PCR-target that can be quantified using real-time PCR. In total, 7**2**  Supplementary Information 2
Genes (5): IL33, CXCL17, IL34, IL2, CXCL14

Column: 41598_2023_47539_MOESM1_ESM.xlsx-1_Healthy_vs_PACS-POTS-Comparison_of_proteins_between_Healthy_controls_vs_PACS-POTS; 41598_2023_47539_MOESM1_ESM.xlsx-2_Healthy_vs_PACS_POTS-Comparison_of_proteins_between_Healthy_controls_vs_PACS_POTS
Caption: The overall study design is presented in Fig. **1**  Supplementary Information 1
Genes (696): REXO2, ADAMTS13, ASS1, AK1, PRKAR1A, CCN3, ACY1, CMC1, TEF, TINAGL1, DNAJC6, CNST, GGACT, STK11, IFNW1, PDGFRB, ROBO4, HNRNPK, CDA, LAMB1, SNED1, ITPR1, BRDT, USP47, ADGRF5, TGFBI, BCAT1, OPLAH, NFE2, RAB33A, OXCT1, RAB39B, MEP1B, NT5C, CD93, CACNA1H, EIF5, BNIP2, DCTPP1, ENPEP, HEBP1, CTF1, FABP2, LDLR, SLC51B, ADAMTSL4, KIF22, CD80, CILP, APOBR, LGALS1, NOTCH3, AAMDC, CHL1, SELP, CASP3, COX6B1, BDNF, RAB10, SNX5, NCAM1, SPP1, THPO, IL6, REG1A, DMP1, ROR1, CCL14, MFAP3, DPT, PTPRC, MYBPC1, PAGR1, TIA1, HRC, CRHR1, EFEMP1, IL6R, DPP4, LMOD1, GP2, IGSF8, SYTL4, MMP7, MUC2, TNC, CCL15, ANK2, CHIT1, CSRP3, SLC4A1, NUP50, QPCT, DDC, LAMA1, SEL1L, CBS, SPESP1, FAM20A, ADA2, LACTB2, ALCAM, NECAP2, ADAM15, MYL3, SAT1, RPS10, MCFD2, BPIFB2, BECN1, GGH, C1orf116, COL6A3, GP1BA, PYDC1, CD163, RPL14, LILRA5, FDX1, POMC, PDAP1, TCOF1, FAS, TOMM20, MTR, KITLG, UMOD, FSHB, GLO1, GPNMB, FAP, AOC3, L3HYPDH, PKD2, ADRA2A, CYTL1, GYS1, NTRK2, VSIG10L, DPP7, LILRA3, SHD, RNF149, LTBP2, VASN, PLTP, ANXA4, ATP2B4, LIPF, COL15A1, DDA1, SCPEP1, PDCD6, USP8, EEF1D, MFAP5, CCL27, TYRO3, DENND2B, CRYBB1, TFPI, KHK, FABP3, ECHS1, FSTL1, DMD, TCN2, PLPBP, ACP5, TTN, PM20D1, TSNAX, EDN1, PRRT3, GNPDA1, HS1BP3, MTPN, UGDH, TREH, AZU1, FCGR3B, ACE2, CLEC1A, RTKN2, EPHB4, DNAJB8, B3GAT3, PDZD2, FCRL1, FBP1, CLEC5A, ENG, THRAP3, DUOX2, CDHR5, GBP6, PKD1, BPIFB1, DOK2, TWF2, CYP24A1, SCRIB, CCL5, SCRG1, MED21, GATD3, CCER2, GHRL, PON2, NFYA, AXL, UHRF2, M6PR, NFKB1, IGFBP2, RAB27B, TCL1B, CSPG4, RNASET2, AGXT, GDF15, WASF1, PTPRB, PTGDS, ATP1B3, LILRA6, CDH6, NIT1, SSC4D, NXPE4, PLXNB2, RCOR1, HIP1, DCN, ABCA2, XG, IGFBP7, TNFSF13B, CA5A, SNAP23, CD2AP, TNFSF8, RNASE10, BRD3, TOR1AIP1, VSIR, RYR1, PILRB, NAGK, ENO3, GGCT, OLR1, STK4, PCDH17, LBP, PLA2G1B, CPA1, ELOB, RETN, DLL4, HSPG2, AMY2B, ADH4, MAN1A2, SORT1, HYAL1, GRHPR, EIF2AK3, TFRC, REG1B, CDH1, SART1, ENPP2, GRAP2, VAMP5, PCOLCE, MRPL24, CD14, ERVV-1, IRAG2, LILRB2, GMFG, TPR, CLTA, ITGB2, VCAM1, PRKD2, SIGLEC7, TIMP1, CORO1A, NOTCH1, NEB, TPK1, ASPN, IL19, HSPB1, BAG6, CES1, ATP5F1D, SLURP1, EIF2S2, SCARF1, MECR, PTPRZ1, FABP6, PNMA1, TNF, FGFBP2, LILRB1, COCH, ZCCHC8, NIT2, ADGRG2, HMGCL, S100P, DHODH, ESAM, CANT1, HSD17B3, LPL, VSTM2L, ASAH1, PRG3, ANGPTL3, IGHMBP2, CLEC4M, FCGR2A, ADAMTSL5, MNDA, CRYZL1, CCL18, GOT1, CEBPB, PGLYRP4, RILPL2, ADAMTSL2, HEPH, CBLIF, ENTPD6, CPQ, SRPX, DIABLO, CEACAM6, ELN, HMOX1, PTGR1, GUSB, ECI2, GASK1A, TIMD4, CPXM2, ART3, PRSS2, CELA2A, TNFRSF10C, IGDCC4, SGSH, SDC1, CSF2, GRK5, PYY, CST3, GSTM4, EPPK1, PRSS27, SFTPD, PDIA4, LECT2, IGSF21, ASRGL1, ACAN, CD209, NAA10, RARRES2, MYOM2, HMGCS1, TGFBR3, CD59, ITGB1BP2, RANBP1, LCN2, ITGB1, KYAT1, PGD, COL1A1, KIT, MELTF, GDF2, ARL2BP, CTSL, CEP170, COMP, TGM2, HYOU1, F9, BLMH, CHGA, PRG2, ANG, NUDT15, CHRDL2, NADK, REG3A, NOP56, IL6ST, SBSN, MAN2B2, TMEM132A, AIF1L, ATP6V1G2, CD69, TRAF3IP2, TNN, MYBPC2, FUCA1, RNF5, GET3, THBD, CXCL16, CSDE1, AMY2A, CA4, TIMM10, COL2A1, AKR1C4, CEP43, SHISA5, PMCH, CRTAC1, VIM, SEMA7A, ACY3, CTSH, TSHB, CSTB, CDH5, ST6GAL1, OSMR, COQ7, LRP11, RBM19, F7, PMM2, IL2RA, EGFR, GLRX, BGLAP, TSLP, CA1, CEACAM8, RNASE3, CTSD, DKK3, ACADSB, SDC4, LRRC59, SERPINE1, MET, CHEK2, CELA3A, ACTN2, NPPB, NGFR, SPON2, IL33R, ICAM5, FCN2, SPARCL1, LRCH4, MYL4, MSMB, PLAT, C1GALT1C1, HSDL2, NPDC1, NRP1, UPB1, NOTCH2, ZBTB17, HADH, SCN4B, CD55, IGSF9, SERPINA12, NPTX2, PPM1F, PAG1, LILRA4, MSTN, AMDHD2, COL3A1, SIRPA, ECHDC3, CD248, IDO1, UBQLN3, AHCY, GCLM, B3GNT7, COL18A1, ITGBL1, SEC31A, NOS2, GZMH, HPSE, NPL, LPP, VIT, APOM, MPHOSPH8, YOD1, TIE1, ABRAXAS2, SEMA3F, EIF4EBP1, CNTN1, FHIP2A, CALCOCO2, FRMD4B, GIP, FAM3C, GSTA1, PLXNB3, ARB2A, ENTPD5, CPB1, CTSZ, CASQ2, PDGFRA, REN, DDT, LEPR, ITPA, FCAMR, GH1, PALM3, CA13, VWF, GADD45GIP1, LAMP1, EHBP1, MEGF11, STAB2, COMMD1, TALDO1, CTSB, PPP1R2, ADAMTS16, ANGPTL1, PLIN3, RIPK4, CKB, ACOX1, HK2, PDE4D, POSTN, COL4A1, GALNT5, CGREF1, LILRB5, GP1BB, SUSD1, SKIC2, GAS6, ICAM2, NECTIN2, CNP, THOP1, CNDP1, PROC, CEP112, TFF3, COMT, SELE, EDIL3, BPIFA2, EXOSC10, CST6, CPTP, C1QTNF1, PTN, AHNAK, MYL1, EHD3, NRCAM, MMUT, SOST, PACS2, S100A11, MEGF9, PTPRS, TIMP2, PLA2G2A, AHNAK2, NPC2, PSAP, ENTR1, FDX2, CXCL5, ANXA2, IGFBPL1, HBZ, GPR37, ICAM3, PRAP1, EXTL1, SERPINE2, LGALS3, IGF2BP3, PRCP, ADGRE5, TYMP, SSC5D, THBS4, KIF1C, CDH17, ZP3, CHMP6, ATP1B1, CA3, PCSK9, ATP6V1G1, ANPEP, LCP1, SIL1, CCDC80, NID1, DLK1, CRX, FADD, TMED10, CTHRC1, ACTA2, RAB11FIP3, CD46, MYH4, RBPMS2, CD2, GM2A, C2, APLP1, GAMT, NFX1, PEAR1, BOC, IGFBP1, PRTN3, DTYMK, MARCO, TCTN3, CCL16, INPP5D, PI3, PAM, PPIB, PTPRF, FETUB, CNPY2, RECK, HSBP1, CLUL1, UBE2L6, FABP4, TSPAN15, LEP, IGFBP3, SNX9, LONP1, IGFBP6, ICAM1, CHI3L1, NPTXR, MYDGF, CDH2, ITIH3, PDGFA, ENOX2, SERPINA11, MYH9, ENPP6, SLITRK6, MCAM, PPIF, SIGLEC8, CR2, SOD1, FBLN2, MMP15, IL18BP, QDPR, GRP, MB, SPINK8, MAMDC2, CLC, CXCL8

Column: 41598_2023_47539_MOESM1_ESM.xlsx-3_PACS-POTS_vs_PACS_POTS-Comparison_of_proteins_between_PACS-POTS_vs_PACS_POTS; 41598_2023_47539_MOESM5_ESM.xlsx-1_Rawdata_proteins-Assay_NPX
Caption: The overall study design is presented in Fig. **1**  Supplementary Information 1
Genes (695): GDF2, FRMD4B, LONP1, C2, MSTN, DDT, CRTAC1, B3GAT3, TEF, HS1BP3, GPNMB, CCL16, SPESP1, TNN, BGLAP, OXCT1, SLURP1, ENPP6, BRDT, NIT2, BOC, MARCO, GAMT, MMP7, MRPL24, PPP1R2, ZP3, MYBPC2, CSDE1, FBP1, PYDC1, RAB39B, ENTPD5, ELN, GET3, RCOR1, VSIG10L, SOD1, GSTA1, IGDCC4, NAGK, ZCCHC8, DMP1, ROR1, SGSH, LILRA5, CD93, MMP15, SPINK8, LCN2, DLK1, LMOD1, SHISA5, CBLIF, GNPDA1, ACADSB, TFRC, ITGB1BP2, DOK2, GALNT5, SNED1, PAM, EDIL3, LRP11, COL1A1, CA4, LEP, MYH9, MYDGF, HSDL2, CNST, SERPINE2, PILRB, FADD, PDE4D, CA13, PON2, GRAP2, AMDHD2, ITGB1, TNF, LILRA6, DTYMK, TIA1, PCOLCE, FAS, REG3A, ACY1, RNF149, YOD1, RPS10, RNASE3, SPP1, EIF5, NUP50, MYH4, TGFBR3, PTPRC, DCN, REG1B, SEC31A, M6PR, LILRB5, CLEC5A, HYOU1, PTPRB, TCTN3, CST3, AK1, ADAM15, PI3, NIT1, HNRNPK, CR2, BPIFA2, ATP1B3, MPHOSPH8, ACOX1, NPDC1, CTSB, CTSD, THBD, LECT2, PALM3, AXL, GLO1, RAB10, GYS1, FETUB, CELA2A, GP1BB, COMMD1, VASN, MTR, TMED10, MED21, ENPP2, PNMA1, RPL14, MELTF, TCN2, CILP, CXCL8, NUDT15, GGCT, S100P, STK11, SIL1, CSTB, CTHRC1, AHNAK2, TSPAN15, PAGR1, AMY2B, MEGF11, TGFBI, LPP, PYY, COL18A1, FUCA1, NECTIN2, DHODH, LACTB2, LTBP2, SRPX, GH1, CSPG4, BCAT1, CPQ, CTSZ, ENTPD6, CACNA1H, RAB33A, PGD, ANG, NT5C, COX6B1, SSC4D, CA1, MNDA, ASAH1, STK4, SEMA3F, RBM19, FSTL1, APOBR, GHRL, ACTA2, MET, FCN2, TNFSF13B, COL15A1, HSPG2, BPIFB1, COMP, SFTPD, CDH5, BNIP2, MEGF9, ECI2, ICAM2, TIMM10, MAMDC2, POMC, GGH, MUC2, PRKD2, PLA2G2A, PSAP, PDGFA, SNX9, ASS1, NGFR, PLXNB3, MTPN, ADGRE5, IGF2BP3, IGFBP1, ASPN, LILRB2, KIF1C, EPPK1, RYR1, FABP6, DPT, GPR37, GIP, IDO1, VSIR, NADK, ELOB, EEF1D, NFX1, CHL1, NFKB1, TPK1, IL18BP, DNAJB8, ICAM1, LGALS3, THRAP3, CELA3A, LILRA3, VIT, CALCOCO2, EXOSC10, NOS2, SART1, RNASET2, GP1BA, DPP7, FGFBP2, ENOX2, CEP170, ACTN2, ANXA2, NECAP2, CST6, PRG2, SSC5D, FABP4, USP47, HRC, ICAM3, CTF1, CRX, RARRES2, CNPY2, AHCY, SDC4, PKD1, CCL27, PLIN3, TCOF1, SCRG1, CHGA, SEMA7A, FAP, RECK, STAB2, EHD3, DLL4, IGFBP7, TMEM132A, PTPRS, CA3, LCP1, PRAP1, ATP6V1G1, CCL18, CPXM2, ADAMTSL2, HEBP1, ALCAM, MAN2B2, COMT, MYL4, PTGDS, COL4A1, HADH, CSF2, TOR1AIP1, DCTPP1, FCGR2A, TFF3, TNC, MYOM2, IGSF9, CLC, ABRAXAS2, MSMB, MECR, CEP43, SHD, C1orf116, GRK5, CDH1, LPL, LRCH4, RAB27B, FCGR3B, ESAM, IL6R, WASF1, UBQLN3, AAMDC, FABP2, ART3, FDX1, ARB2A, CLUL1, CD209, AGXT, TFPI, VCAM1, LRRC59, HMGCS1, CPA1, PGLYRP4, ANPEP, SPARCL1, SPON2, IGHMBP2, CDH17, GOT1, EPHB4, ENG, TIE1, ENTR1, ARL2BP, NXPE4, SELP, KHK, VAMP5, SYTL4, CTSL, CTSH, UBE2L6, ABCA2, CD14, TTN, RIPK4, KIF22, F9, CDA, SLC51B, GLRX, CD80, SERPINA11, GZMH, DMD, APOM, LDLR, CLEC1A, MCFD2, RTKN2, CEACAM6, CNP, DENND2B, CRHR1, EDN1, PRCP, ACE2, CCL14, CASP3, ADAMTS16, LILRA4, ADGRG2, TSLP, PCDH17, SORT1, TSHB, PAG1, CEACAM8, LEPR, GUSB, HSBP1, NFYA, HMGCL, SAT1, ITIH3, CRYBB1, GASK1A, DDC, ADRA2A, TYRO3, ASRGL1, VIM, AMY2A, SCPEP1, ERVV-1, RBPMS2, IGFBP6, PM20D1, EXTL1, TYMP, PRSS27, NFE2, CDH2, TOMM20, NPTXR, AKR1C4, CHEK2, FCAMR, CNTN1, APLP1, CPTP, KYAT1, PPIF, QPCT, UHRF2, ICAM5, ITGBL1, NPTX2, IFNW1, FBLN2, PMCH, CDHR5, ECHDC3, ATP6V1G2, ACY3, FAM3C, PDAP1, ECHS1, RNF5, PRTN3, HSD17B3, PLAT, GDF15, PLA2G1B, BECN1, FHIP2A, RAB11FIP3, ATP1B1, NRCAM, ATP5F1D, DKK3, FDX2, IGFBP2, REN, CD55, ENO3, GGACT, UPB1, CPB1, CGREF1, LBP, ADAMTSL4, CDH6, SCN4B, QDPR, SOST, CCL15, CEBPB, SERPINE1, TCL1B, OPLAH, MYL1, FCRL1, PPIB, NPC2, MFAP5, IGSF8, IGFBPL1, ANGPTL1, PTPRZ1, EIF2AK3, PACS2, GP2, GMFG, EGFR, PLXNB2, GATD3, RETN, B3GNT7, CD59, CANT1, NPPB, RNASE10, SLITRK6, NRP1, S100A11, PPM1F, PRRT3, PROC, PEAR1, CCDC80, SUSD1, KIT, UGDH, HPSE, DUOX2, LIPF, NOTCH2, HYAL1, FSHB, ADAMTS13, RILPL2, PCSK9, CSRP3, PTGR1, SBSN, SEL1L, INPP5D, PTN, TWF2, IL19, MMUT, GCLM, GSTM4, IRAG2, GAS6, DPP4, CASQ2, EHBP1, BAG6, TIMP2, CHMP6, TNFRSF10C, GADD45GIP1, NAA10, SDC1, CXCL16, SLC4A1, CRYZL1, CYP24A1, SCARF1, LAMP1, PTPRF, BLMH, CYTL1, VSTM2L, MYL3, CEP112, HEPH, ENPEP, CHRDL2, FABP3, C1GALT1C1, REXO2, COL6A3, HBZ, TINAGL1, IL6, IGSF21, ITPA, NCAM1, ST6GAL1, BRD3, L3HYPDH, GM2A, PKD2, PDZD2, PRG3, POSTN, THOP1, CCL5, ITPR1, ROBO4, CD2AP, F7, EIF2S2, IGFBP3, DNAJC6, ANK2, ZBTB17, ATP2B4, NID1, CNDP1, PDCD6, TIMP1, CA5A, PMM2, BPIFB2, LILRB1, MCAM, IL6ST, NOTCH1, IL2RA, COQ7, CES1, PDGFRB, THBS4, EIF4EBP1, KITLG, ADH4, SNAP23, EFEMP1, CD2, DIABLO, MYBPC1, XG, COL3A1, TRAF3IP2, RANBP1, PDGFRA, GRHPR, OSMR, THPO, IL33R, PLPBP, AZU1, OLR1, ANGPTL3, CD163, LAMB1, LGALS1, SIRPA, CHI3L1, REG1A, SELE, CCER2, C1QTNF1, FAM20A, TGM2, CLTA, CCN3, PRKAR1A, CD69, ITGB2, CORO1A, DDA1, SIGLEC8, HSPB1, ADGRF5, AIF1L, ADAMTSL5, NEB, SNX5, AOC3, ANXA4, CLEC4M, NTRK2, CBS, CD248, UMOD, MB, CKB, SERPINA12, TNFSF8, COL2A1, SIGLEC7, TREH, MAN1A2, NPL, MEP1B, PLTP, NOTCH3, HIP1, ACP5, TSNAX, USP8, MFAP3, HMOX1, NOP56, TPR, AHNAK, CMC1, HK2, PRSS2, ADA2, GRP, ACAN, SCRIB, CD46, CHIT1, PDIA4, SKIC2, TIMD4, BDNF, LAMA1, TALDO1, CXCL5, VWF, COCH

Column: 41598_2023_47539_MOESM1_ESM.xlsx-4Uniquely_dysregulated_proteins-List_of_uniquely_up_or_down_-regulated_proteins_in_PACS-POTS_and_PACS_POTS_vs_Healthy_controls
Caption: The overall study design is presented in Fig. **1**  Supplementary Information 1
Genes (28): NUDT15, IGFBP3, FDX2, CDH6, GSTM4, CACNA1H, LGALS1, CCER2, MYOM2, TMEM132A, APLP1, ENG, RTKN2, GRK5, ENOX2, NID1, DNAJB8, TPK1, HSPG2, PSAP, STAB2, PON2, GUSB, EPPK1, KIF1C, HRC, MTR, GAMT

Column: 41598_2023_47539_MOESM1_ESM.xlsx-5_Proteins_below_LOD-Proteins_not_included_in_the_analyses_due_to_low_frequency_in_samples_over_limit_of_detection
Caption: The overall study design is presented in Fig. **1**  Supplementary Information 1
Genes (28): NUDT10, COPB2, PROCR, TPM3, SLC12A2, SERPINB5, TRPV3, MAP1LC3B2, CTLA4, PECR, NPR1, KRT6C, KRT17, TSPAN1, VIPR1, BHMT2, ISM2, TP53INP1, ACSL1, GUK1, TNNI3, TMED4, CBX2, ATP1B2, MANSC4, SNU13, SCGB2A2, KLK3
